Paper: PMC13013910
Source: Rummagene, which extracts columns of genes from supplementary tables. Genes are given as human symbols even where the study used another organism, and not in the table's order.

Column: 41386_2025_2320_MOESM3_ESM.xls-DEG-scRNAseq-All_DEGs_males_versus_females_from_Adams_et_al_scRNAseq_data
Genes (1492): ABCA8 ABCB8 ABCC8 ABCD2 ABHD12 ABHD12B ABHD5 ABI1 ABI2 ABL1 ABLIM1 ABRAXAS2 ACADVL ACAP3 ACIN1 ACOT12 ACOT7 ACYP2 ADAM11 ADAM12 ADAM17 ADAM22 ADAM29 ADAMTS16 ADAMTS17 ADARB2 ADCY1 ADCY5 ADCYAP1 ADGRB3 ADIPOR2 ADORA1 AFAP1L2 AFF3 AFTPH AGL AGMO AGPS AHRR AK3 AK5 AK8 AKAIN1 AKAP6 ALCAM ALG6 ALG8 ALG9 ALKBH6 ALOX5 ALPK3 ALS2 AMER2 ANGPT2 ANK2 ANK3 ANKIB1 ANKRD18B ANKRD24 ANKRD30BL ANKRD34A ANKRD36B ANKRD37 ANKRD40 ANKS1A ANKS1B ANKUB1 ANLN ANO4 ANXA11 AOX1 AP2A2 APBA1 APBA2 APBB2 APC2 APOL6 APOM APP ARAP2 ARFGEF3 ARHGAP18 ARHGAP26 ARHGAP29 ARHGAP31 ARHGAP35 ARHGAP36 ARHGAP6 ARHGDIA ARHGDIG ARHGEF10L ARHGEF12 ARHGEF37 ARID4B ARL15 ARMC6 ARMC8 ARMH1 ARPC1A ASB6 ASPH ASXL1 ATAD2B ATF1 ATG4C ATL2 ATP10B ATP10D ATP2B1 ATP2B2 ATP5F1E ATP5MG ATP5MJ ATP6V1G2 ATP6V1H ATP8A1 ATP8A2 ATRAID ATRIP ATXN7L1 AXIN1 BABAM2 BAHCC1 BAIAP3 BBS9 BBX BCAN BCAP29 BCAS1 BCAS3 BCKDHB BCL2 BCL2L2 BCL6 BCL9 BDH1 BDNF BICDL1 BICRAL BMPER BMX BRD10 BRD9 BRINP3 BSDC1 BTBD3 BTD BTG3 C10orf90 C11orf96 C14orf132 C17orf100 C1QBP C1QTNF1 C1orf198 C1orf21 C21orf91 C2CD5 C2orf66 C3orf49 C8orf82 CA10 CA4 CABIN1 CABP1 CACNA1A CACNB4 CACNG3 CADPS2 CALCOCO1 CALM1 CAMK1D CAMK4 CAMKK2 CAND2 CAPN2 CAPN3 CARNS1 CASKIN2 CASR CAV3 CBLB CBLN1 CBLN3 CCDC127 CCDC175 CCDC50 CCDC57 CCDC60 CCDC7 CCDC85A CCNI CCNJL CCNY CD274 CD46 CD63 CDC14B CDC73 CDH10 CDH18 CDH20 CDH22 CDH6 CDH7 CDH8 CDHR3 CDK11B CDK17 CDK8 CDKN2AIP CDON CDS1 CDS2 CECR2 CELF1 CEMIP2 CENATAC CENPC CEP120 CEP128 CEP15 CEP57 CEP68 CERCAM CERKL CFAP299 CFAP52 CHADL CHKB CHL1 CHODL CHPF2 CHST1 CIAO2B CIAPIN1 CINP CKAP2 CKB CKS1B CLCN6 CLDN11 CLDND1 CLEC16A CLHC1 CLIC4 CLK4 CLMN CLMP CLPB CLTA CLTCL1 CLVS1 CLVS2 CMC1 CMTM4 CMYA5 CNBP CNDP1 CNGB1 CNKSR2 CNOT10 CNP CNR1 CNTN1 CNTN4 CNTN6 CNTNAP3B CNTNAP4 COL11A2 COL13A1 COL27A1 COL4A5 COMMD3 CORO2A COTL1 CPB1 CPB2 CPE CPEB2 CPEB3 CPNE7 CPQ CPS1 CPSF6 CPT1C CPVL CRACDL CREB5 CREBBP CREBRF CREBZF CRELD2 CRHR1 CRTAM CRTC3 CRYM CTDSP2 CTDSPL2 CTNNA3 CTTNBP2 CUBN CXADR CXCL14 CXCL17 CXXC4 CYB5D2 CYCS CYLD CYP4V2 DAAM2 DAB2IP DACH2 DAP DCTN4 DCTN6 DDX17 DDX21 DDX3X DDX3Y DEF6 DELE1 DENND5A DEUP1 DGKD DGKG DGKH DGLUCY DHDDS DHX33 DIAPH2 DIDO1 DIP2C DIRAS3 DLC1 DLG1 DLG2 DLG4 DLGAP1 DMAC1 DNAH14 DNAH6 DNAI1 DNAJA2 DNAJB12 DNAJC13 DNAJC15 DNAJC16 DNAJC6 DNM2 DOCK1 DOCK10 DOCK4 DOCK5 DOK6 DOP1B DPF3 DPP9 DPY19L3 DPYD DPYS DTD1 DTNB DTX3 DUOX1 DUSP2 DYRK1A EBF1 ECHDC2 EDIL3 EED EEF1A1 EEF1B2 EEFSEC EFNA1 EFTUD2 EGR1 EHD3 EIF1AY EIF2B4 EIF3L EIF4A2 EIF4EBP3 EIF4G3 ELAVL3 ELK3 ELK4 ELL2 ELMO1 ELMO2 ELMOD3 ELOVL4 ELP4 EN2 ENAH ENO4 ENOX1 ENPP2 ENSA EPB41L5 EPCIP EPHB2 EPHX1 EPM2AIP1 EPS15 ERBIN ERGIC1 ERN1 ESRRG ETV1 EVI2A EXOC6 EXOG EXPH5 EXT2 EYA4 EZH1 FAM107B FAM110B FAM120AOS FAM13A FAM13C FAM171A1 FAM185A FAR1 FAT2 FAU FBXO11 FBXO16 FBXO21 FBXO31 FCHO2 FCHSD2 FGD1 FGF14 FGFR1 FGFR2 FHIP1A FHIT FIGN FILIP1 FIP1L1 FLT3 FNBP1L FNBP4 FNIP1 FOLH1 FOXN2 FOXN3 FPGS FRMD4B FRMD5 FRMPD4 FRRS1L FRY FRYL FSTL4 FSTL5 FTH1 FTO FXYD6 FYCO1 FZD1 FZD7 GAB1 GAB2 GABARAPL2 GABRA6 GABRB2 GABRD GABRG3 GALNT17 GALNTL6 GALR1 GARIN1A GARNL3 GATC GBA1 GBF1 GEM GFOD1 GFOD2 GFRA2 GGA3 GGCX GHR GIPC1 GJC2 GLCE GLDN GLMN GLRA2 GLRB GMDS GNAI1 GNAO1 GNG7 GNPDA2 GPC1 GPC6 GPI GPM6B GPR12 GPR158 GPR176 GPR22 GPRC5B GPRC5C GRAMD1B GRAP2 GREB1L GRIA4 GRID1 GRID2 GRIN2C GRM1 GRM3 GRM4 GRM7 GSN GSTP1 GTF2IRD1 GYS1 H4C3 HACD2 HADHA HADHB HAP1 HAT1 HCN1 HDAC8 HDC HDX HEATR5B HECTD2 HECTD4 HERC6 HEY2 HGSNAT HHIP HID1 HIF1AN HIP1 HIPK2 HJV HLTF HMGCLL1 HNRNPD HNRNPR HNRNPU HOMER2 HPCAL1 HPX HRH3 HS1BP3 HS3ST1 HS3ST5 HS6ST3 HSD17B4 HSPA1L HTATIP2 HYCC1 HYI IARS2 ID2 IFT74 IGSF11 IGSF21 IL16 IL1RAP IL1RAPL1 ILDR2 ILKAP IMMP2L IMPDH1 ING3 INHA INPP5F INSR INTS4 INTS5 IRAK1BP1 IREB2 ITGAV ITGB5 ITGB8 ITPKB JAK2 JAKMIP2 JARID2 JKAMP JMJD1C JOSD2 JPH1 KALRN KANK1 KATNB1 KATNBL1 KBTBD3 KCNB2 KCND2 KCND3 KCNH1 KCNH8 KCNIP3 KCNJ2 KCNJ3 KCNJ6 KCNK1 KCNK9 KCNN2 KCNQ5 KCNT1 KCP KCTD1 KCTD13 KDM4B KDM4C KDM5D KHDRBS2 KIAA0232 KIAA1191 KIF13B KIF3B KIF5C KIF6 KIFC2 KLHDC1 KLHL26 KLHL32 KLKB1 KMT2C KPNA4 KYAT1 L3MBTL4 LAMA2 LAMP2 LANCL1 LANCL3 LASP1 LCP2 LDLRAD3 LEF1 LEMD3 LGI1 LIAT1 LIMA1 LIMCH1 LIME1 LIN28B LIN7A LIPA LNX1 LPAR1 LPGAT1 LPXN LRCH1 LRFN4 LRGUK LRMDA LRP1B LRP2 LRP2BP LRP8 LRRC1 LRRC2 LRRC37B LRRC8A LRRC8D LRRIQ1 LRRN1 LRRTM4 LTBP1 LTV1 LUC7L3 LURAP1L LUZP2 LYN MAB21L1 MACF1 MACROD2 MAGI1 MAGI2 MAML1 MAML3 MAN1A2 MAN2A1 MAOA MAP3K5 MAP4K5 MAP7D2 MAPK4 MAPK8IP2 MAPK8IP3 MAPK9 MARCKS MARF1 MARK3 MASTL MATCAP1 MATR3 MBIP MBP MBTD1 MCF2L MCTP1 MCTP2 MDGA1 MDK MECR MED24 MED6 MEF2C MEGF10 MEGF11 MEIS1 METAP2 METTL25 MGAT4A MGMT MICAL2 MICU3 MID1 MID1IP1 MINK1 MINPP1 MIS12 MIS18BP1 MKNK1 MKNK2 MMACHC MME MNS1 MOB3B MOBP MOG MON2 MORC3 MOSPD2 MPHOSPH9 MPP7 MPRIP MREG MRPL28 MRPL3 MRPS30 MRPS9 MSI1 MSI2 MSRA MT-CO1 MT-CO2 MT-CO3 MT-ND2 MT-ND3 MT-ND4 MTCL1 MTCL2 MTERF4 MTF2 MTFMT MTHFD1L MTHFR MTUS2 MVB12A MVB12B MYCN MYH10 MYO1D MYO5C MYO7A MYO9A MYRIP MZT2B N4BP2L2 NAALADL2 NAB1 NAIP NANS NAPA NAT14 NBAS NBEA NBEAL1 NBPF19 NCALD NCAM1 NCAM2 NCAPD2 NCAPD3 NCDN NCKAP5 NDN NDRG4 NDUFAF5 NDUFS1 NEB NECAB1 NEDD1 NEGR1 NELL2 NEO1 NETO2 NEU3 NEUROD1 NEUROD2 NFASC NFIA NFIB NFIC NFIX NFKB1 NFX1 NHSL2 NIPAL4 NISCH NKX2-1 NLGN4X NLGN4Y NLK NMT1 NNAT NOS1AP NOVA2 NPAS3 NPHP1 NPIPA1 NPTX1 NQO2 NR1H3 NR3C1 NREP NRF1 NRG4 NRIP1 NRXN1 NRXN3 NSDHL NSUN6 NSUN7 NT5DC1 NTRK3 NUDT12 NUP107 NUP210 NVL OCIAD2 OPALIN OPRM1 OR2M4 ORC5 OSBPL11 OSBPL1A OSBPL5 OST4 OTP OXR1 OXSR1 P2RY14 PABPC1L PACSIN1 PAIP2 PAK3 PAK5 PALM2AKAP2 PANK1 PANK3 PAQR8 PARD3B PATJ PAX6 PAXIP1 PBX1 PBX3 PCBP2 PCDH10 PCDH11X PCDH11Y PCDH15 PCDH7 PCDH9 PCDHB7 PCDHGB3 PCGF3 PCGF5 PCLO PCP4 PCSK1 PCSK2 PCSK6 PCSK7 PDE10A PDE1C PDE3B PDE4B PDE4DIP PDE8A PDHA1 PDK1 PDK2 PDLIM3 PDS5B PDSS1 PDZD8 PEG3 PELI2 PEX1 PEX13 PEX5L PFDN5 PFKFB1 PFKFB3 PHC1 PHEX PHLPP1 PICALM PID1 PIDD1 PIEZO2 PIGU PIK3C2G PIK3IP1 PIK3R3 PIP4K2A PIP5K1B PKD1 PKD1L1 PKD2L2 PKIB PKN2 PKNOX2 PLA2G12A PLA2G4C PLA2R1 PLAAT3 PLCB4 PLCG1 PLCL1 PLCL2 PLCZ1 PLD1 PLEKHH1 PLP1 PLPP2 PLXDC1 PLXDC2 PLXNA2 PNCK PNMA8A POLB POLE POLR1F POLR2F POMT1 POU3F3 POU6F1 PPARA PPFIA4 PPIL3 PPP1R12A PPP1R12B PPP1R12C PPP2CA PPP2R2A PPP2R2B PPP2R5B PPP3CA PPP3CB PPP3R1 PPP4R1 PRIM2 PRKAG2 PRKCE PRKD1 PRKN PRMT8 PRP4K PRR18 PRR5L PRRC2A PRSS23 PSAT1 PSEN1 PSMA4 PSMA5 PSME4 PTAFR PTGDS PTK2B PTPN13 PTPN4 PTPN5 PTPRB PTPRD PTPRE PTPRG PTPRJ PTPRK PTPRO PTPRR PTPRZ1 PWWP3A PXK QDPR QKI QTMAN QTRT2 R3HDM2 RAB1A RAB23 RAB26 RAB31 RAB3C RAB3IP RAB40C RAB5C RACK1 RAD1 RAD23A RAD51B RALGAPA1 RAP1GAP2 RAP1GDS1 RAPGEF4 RAPGEF5 RARRES1 RASGEF1B RASGEF1C RASGRF2 RASGRP1 RASSF2 RASSF8 RB1CC1 RBFOX1 RBFOX2 RBFOX3 RBL1 RBM11 RBM23 RBM39 RBM43 RBMS3 RBPJ RCOR1 REEP3 RELN REPS1 RERGL RETREG3 REV3L RFFL RFTN2 RFX1 RGS20 RGS3 RHOG RIC8A RILPL1 RIMS1 RMDN1 RNF115 RNF13 RNF144A RNF146 RNF152 RNF167 RNF214 RNF220 ROBO1 RORA RP2 RPL12 RPL13 RPL13A RPL14 RPL21 RPL22 RPL23 RPL24 RPL32 RPL34 RPL36 RPL37A RPL38 RPL41 RPL5 RPL7 RPL9 RPLP1 RPN2 RPS10 RPS12 RPS13 RPS14 RPS18 RPS21 RPS23 RPS24 RPS26 RPS27A RPS28 RPS3A RPS4Y1 RPS6 RPS6KA3 RPS6KA5 RPS8 RPS9 RSBN1 RSPH1 RSPO4 RTKN RTL9 RTN4 RTN4R RUNX1T1 RYBP RYR2 SAMD8 SART3 SASH1 SBF2 SCAF4 SCD5 SCN1A SCN1B SCN2A SCN7A SCN8A SCN9A SCPEP1 SDK2 SEC14L1 SEC23A SEL1L3 SEMA3E SEMA6A SENP8 SEPTIN11 SEPTIN2 SEPTIN3 SEPTIN7 SEPTIN9 SERPINB1 SESN1 SETD6 SETD7 SETD9 SFTPD SGCD SGCE SGF29 SGIP1 SGK3 SGMS1 SGTB SH3D19 SH3GL2 SH3RF1 SHANK3 SHF SHISA6 SHISA9 SHROOM3 SHROOM4 SHTN1 SIAH3 SIK3 SIM1 SIPA1L3 SIRAL1 SIRAL2 SIRPA SIRT5 SKI SLAIN1 SLC12A6 SLC12A9 SLC17A6 SLC17A7 SLC22A15 SLC22A23 SLC24A2 SLC25A13 SLC25A16 SLC25A27 SLC26A11 SLC29A4 SLC30A10 SLC30A7 SLC35A1 SLC35F3 SLC35F4 SLC36A1 SLC38A7 SLC39A9 SLC44A1 SLC4A4 SLC5A6 SLC66A3 SLC8A2 SLC9A9 SLCO1A2 SLIT2 SLIT3 SMIM10L2A SMN2 SMS SMYD3 SNAI1 SNAP23 SNAP25 SNAPC5 SNCAIP SNRNP40 SNTG1 SNX2 SORBS1 SORCS3 SORT1 SOX6 SPAG9 SPATA6 SPDL1 SPHKAP SPIDR SPOCK3 SRCAP SRGAP2 SRGAP2B SRGAP2C SRGAP3 SRRM3 SRRM4 SSH3 SSTR2 ST18 ST3GAL2 ST6GALNAC3 ST7 ST8SIA1 ST8SIA2 ST8SIA5 STARD13 STING1 STK10 STK25 STK32B STRIP1 STXBP5 STXBP5L SUGT1 SULT4A1 SUMO2 SUSD6 SV2B SVEP1 SVIL SVIP SYCP2L SYNDIG1 SYNE1 SYNE2 SYNGR1 SYNGR3 SYNJ2 SYS1 SYT12 SYT2 SYT5 TACC2 TAF2 TAF4 TAF6L TAF7 TAFA1 TAFA4 TAFA5 TANC2 TASP1 TBC1D13 TBC1D9 TBL1XR1 TBL2 TCAIM TCF12 TCF4 TCN2 TCP1 TDRD5 TDRKH TEK TENM1 TENM2 TEX15 TEX264 TF TFCP2 TFDP1 TH THBS2 THEMIS TIAM1 TIMM17A TJP1 TLE4 TLE5 TLL1 TMC7 TMEFF2 TMEM123 TMEM144 TMEM14B TMEM14C TMEM163 TMEM165 TMEM170A TMEM178A TMEM178B TMEM196 TMEM222 TMEM229A TMEM258 TMEM266 TMEM42 TMEM51 TMEM63C TMEM8B TMLHE TMOD1 TMT1A TMX2 TNFSF9 TNIK TNNI3K TNS3 TOGARAM1 TOMM40L TOMM6 TOMM7 TOPBP1 TOX TPM1 TPM4 TPST1 TRABD2A TRAPPC13 TRAPPC9 TRHDE TRIM2 TRIM5 TRIM9 TRMT9B TRO TRPM2 TRPM3 TRPM6 TRPS1 TSG101 TSGA10 TSHZ1 TSHZ2 TSLIG1 TSNAX TSPAN9 TTBK1 TTC28 TTC7B TTI1 TTLL11 TTLL7 TUBGCP5 TULP3 TXK TXNDC11 TXNDC5 TXNIP TYRO3 UBASH3B UBE2J2 UBE2L3 UBE3B UBFD1 UBN1 UBTD2 UBXN7 UGT8 ULK3 UNC13C UNC5C UNC5D UNC80 UPF3A UQCRH USP1 USP21 USP28 USP3 USP37 USP44 USP9Y UST UTRN UTY UVRAG VASH2 VAT1 VGF VOPP1 VPS13C VPS13D VPS45 VPS4A VRK2 VSTM2B VWA8 VWC2 WDPCP WDR62 WFDC10B WFDC2 WIPF2 WIPI1 WNK1 WSB1 WSCD2 XKR7 XPA XPO1 XPOT XRCC6 XRN1 XXYLT1 YIPF7 YY1AP1 ZBTB16 ZBTB18 ZBTB46 ZBTB48 ZBTB7C ZC2HC1C ZCCHC14 ZDHHC20 ZDHHC21 ZDHHC3 ZEB2 ZFAND5 ZFHX3 ZFHX4 ZFPM2 ZFX ZFY ZFYVE28 ZIC1 ZIC2 ZIC4 ZIC5 ZMYM1 ZMYM2 ZNF135 ZNF208 ZNF248 ZNF273 ZNF275 ZNF329 ZNF33A ZNF341 ZNF358 ZNF382 ZNF385B ZNF385D ZNF471 ZNF519 ZNF521 ZNF568 ZNF595 ZNF624 ZNF630 ZNF644 ZNF708 ZNF724 ZNF727 ZNF75A ZNF775 ZNF778 ZNF804A ZNF81 ZNF827 ZNF836 ZNF98 ZSCAN23 ZSWIM6
